Gene lists read by software from the paper's tables and supplementary files (Rummagene). Names were converted to human gene symbols, whatever the organism studied; row order is not kept.

Genes (6): TLR3, TLR4, TLR5, TLR7, TLR8, TLR9
Column: v1.xml-Table_1-Receptor

Paper: PMC2896868
